Paper: PMC8886923
Source: Rummagene, which extracts columns of genes from supplementary tables. Genes are given as human symbols even where the study used another organism, and not in the table's order.

Column: 12920_2022_Article_1193.nxml--Variables
Genes (8): SPAG1, SPAG17, SPAG9, SPAG16, SPAG6, SPAG4, SPAG7, SPAG5

Column: 12920_2022_1193_MOESM2_ESM.xlsx-Positively_Correlated_mRNAs-Unnamed_4
Caption: AML samples with lower and higher SPAG1 expression in the TCGA set. Up to 4**2**  Additional file 2: Different expressed genes correlated with SPAG1 expression
Genes (197): POU1F1, PCSK9, TACC2, GABRA2, GNG4, CDH18, NTS, MAOB, HOXC10, SLC30A8, NWD1, STOML3, HOXC12, MYO7A, JPH1, NOS1, DCAF4L2, TMEM132D, MT1M, MAGEA6, CDK5R2, CYP27A1, MAGEA1, CCN2, POF1B, RPH3A, CCDC170, NPY2R, NPBWR1, PID1, STATH, MMP7, C1QB, CYP2C9, ECEL1, MARCO, CD177, SLC5A12, C1QA, DAAM2, MECOM, PTPN20, FCGR3A, TRPV4, FREM2, PDK4, TBX20, PSORS1C2, SLC17A1, MOCOS, PROX1, DAB1, L1TD1, HOXC9, B3GALT5, CELA2B, EN2, SPAG17, CACNG8, RP1, PTH2, PTGIS, MMP8, TLE6, ST6GALNAC5, BARX2, CDO1, THSD4, MAGEC3, GABRG2, PRSS1, NEBL, C1QC, KCNA7, KCNJ15, CYP2C19, ZSCAN4, OLFM4, CT45A6, GPR25, HTR2C, RSPO2, ONECUT1, PRSS3, KLK1, SLC17A2, MAGEC1, KCNS3, GABRB2, EPB41L3, CASP5, IGFL2, OSBPL6, CYP19A1, VIT, TAAR1, PDYN, CFAP47, FABP6, PTPRZ1, ROR1, MT1H, POM121L2, FAM163A, WDR72, ORM2, TRPC4, HNMT, HOXC8, MSR1, GLI2, CTAG2, MMP27, COL11A1, PREX2, CLCA1, LOX, GLDN, IL1R2, TNFSF11, MDGA2, PITX1, SLC34A1, VMO1, SLC17A3, WSCD2, PPP1R17, VSTM4, ESRP1, CADM3, PWWP3B, CEACAM8, NTN4, ADAMTS2, MFAP5, ACE2, RND3, CHST8, SPAG1, CYB5R2, LYNX1, DEFA1B, C19orf33, HLF, THBS1, GSX1, ZNF423, CGA, HBE1, ONECUT2, ADRA1D, SNAP91, CDH10, SCN2A, MB, FGF12, HOXC5, DOK5, CYP2C18, ZIC2, WNK3, GLRB, SASH1, NPAS3, GPR158, FCGBP, BBOX1, PCGF2, SOWAHC, ANOS1, MT1A, FIGN, PRL, CELA2A, HOXC11, PRG3, VGLL3, LAMA2, CDH6, NKX2-5, ARSI, HOXC6, CT45A2, PDE10A, SP9, ALOX15B, SPANXN3, SDC2, KIF1A, TCF23, CD163, MEIS3, LILRA3, PTCHD3, C1orf87, PRKAG3, CASR

Column: 12920_2022_1193_MOESM2_ESM.xlsx-Negatively_Correlated_mRNAs-Unnamed_4
Caption: AML samples with lower and higher SPAG1 expression in the TCGA set. Up to 4**2**  Additional file 2: Different expressed genes correlated with SPAG1 expression
Genes (202): OR4F5, PRELP, LRRC15, TINAGL1, CHRNB4, BLID, HTR1B, ADAM23, AVP, CNTN4, DCAF12L1, PCDH20, BCL2L14, SLCO2A1, SPATA22, DNAJC25-GNG10, CFTR, SHOX2, SRRM3, DBX2, GULP1, SLC35D3, PRDM14, MNX1, TNK1, GDF1, PEG10, SBK2, NR0B1, FREM1, IRX6, PCSK6, PCSK1N, FRG2B, C1QTNF8, IRX2, USP44, IL5RA, TWIST1, ATRNL1, RUNX1T1, KIAA1549L, PADI3, RD3, IRX1, PTGDS, ERAS, KCNJ6, GREM1, MYO16, C2CD4C, DNAH8, POU4F1, FOXF1, AADAC, PTCHD4, SLC29A4, ASTN1, AVPR1A, ST6GAL2, OR1E1, GJB2, CFAP65, PNMA5, SLC1A6, TKTL1, COL21A1, TRIM49D2, PKP1, DMRTA1, SOX11, RHCG, SCIN, NKAIN4, DIPK1C, SEMA3D, SGCZ, MASP1, OR5AU1, FOXC2, DKK1, CAV1, KRT5, GPRC6A, FSTL5, GOLGA6C, ZNF385B, HYAL4, EMILIN3, MSLN, CDH7, GPR37, TSPAN15, GABRE, DNAJC5B, ANXA8L1, CCDC60, CACNA2D1, DLL3, RIMS1, CFHR1, PCP4, RASAL1, BMP3, OR3A2, SOX1, DGKI, CHRNA6, HCRTR1, KLHL1, PCDH15, SIX4, KLRG2, CACNA2D2, COL14A1, PAX2, OR3A1, FOXL2NB, LURAP1L, ALPG, COL20A1, CACNA1B, TPO, TRH, BCL2L10, TDRD12, NDST4, PRR15, LAMC3, ITGB4, KRT77, ADAMTS1, LRATD1, TACSTD2, ROBO1, BRINP3, KCNF1, LPAR3, APOA4, LY6K, SYT4, TRDN, KCNT2, SNCAIP, EMX2, OR52E8, LRRC14B, GABRG1, OPCML, GLIS3, KCNH6, LEP, ASXL3, CLSTN2, FOXF2, TGM7, MRAP2, GABRA1, BDKRB2, GATA5, GDA, PNLDC1, NKAIN1, EPYC, COL25A1, UROC1, SYCE1, ADCYAP1, AZGP1, MGARP, PIWIL1, TTC29, THSD7A, ELAVL4, CLEC2L, HTR1D, PRKG2, PLAT, PSAPL1, CRHR2, SLC26A9, MPPED2, NETO1, CTNNA2, MFAP4, EPHA3, FAM216B, FOXQ1, CDK15, GARIN4, OLIG2, ANXA8, TEX101, SHISA9, SLC13A5, BIRC7, CREG2, ATP1B4, LMO1, SLC24A3, ZNF556, KRT19
